Source: Rummagene, which extracts columns of genes from supplementary tables. Genes are given as human symbols even where the study used another organism, and not in the table's order.

Genes (7): CCL3, CCL4, CXCL8, GZMB, HSPA1B, IL1A, MMP8
Column: cc11652-S1.DOC-0-Analyte; cc11652-S1.DOC-1-Analyte; cc11652-S1.DOC-2-Analyte
Caption: The **1**  Additional File 1Performance data for the biomarker assays. This file provides technical data regarding the development of the biomarker assays  Click here for file

Genes (5): ELANE, LCN2, LTF, RETN, THBS1
Column: cc11652-S1.DOC-3-Analyte; cc11652-S1.DOC-4-Analyte; cc11652-S1.DOC-5-Analyte
Caption: The **1**  Additional File 1Performance data for the biomarker assays. This file provides technical data regarding the development of the biomarker assays  Click here for file

Paper: PMC3682273
